Paper: PMC4359257
Source: Rummagene, which extracts columns of genes from supplementary tables. Genes are given as human symbols even where the study used another organism, and not in the table's order.

Column: oncotarget-06-814.nxml--Screening_Hit
Caption: agents that can overcome TKI-resistance in NSCLC. Initial growth curves (MTT assays) showed that H**1**  List of shRNA primary screen hairpin hits in gefitinib-treated NSCLC cellsHIST1H4BATAD3AMKRN1SLC12A6C9orf106PDE6GTBX22KIAA0323PMS2L2IFNA6C16orf53PARVAEPHX2EPHX3PRKCSHSNX2SERINC3SLC25A14C2CD2MS4A4ALONP2COG8GPR56APOBEC3FHIAT1ATP5DZNF37ASCARA5USP17L1PTUBGCP4ALPPSIRT3EIF3CMERTKC2orf55
Genes (33): TUBGCP4, EPHX2, MS4A4A, SNX2, APOBEC3F, C2CD2, SLC25A14, SLC71A1, SCARA5, ATP5F1D, PDE6G, PRKCSH, H4C2, ATAD3A, MERTK, ALPP, EPHX3, LONP2, SERINC3, TBX22, COG8, CRACDL, SIRT3, MKRN1, EIF3C, KHNYN, USP17L1, SLC12A6, PAGR1, ADGRG1, PARVA, ZNF37A, IFNA6
